Paper: PMC9182827
Source: Rummagene, which extracts columns of genes from supplementary tables. Genes are given as human symbols even where the study used another organism, and not in the table's order.

Column: sensors-22-03979.nxml--Function
Caption: the time unit is seconds. The test results of DMBOA have been bold in **Table 3**  Comparative analysis of performance of 10 swarm intelligence algorithmsF1MEANSTDTIMEF2F3F4F5F6F7F8F9F10F11F12
Genes (10): ATP5PF, F10, F11, F12, F2, F3, F5, F7, F8, F9
